Source: Rummagene, which extracts columns of genes from supplementary tables. Genes are given as human symbols even where the study used another organism, and not in the table's order.

Genes (248): ICOSLG SLC26A2 TREML1 PLGRKT RAB39A ALCAM EIF1B GTF2IRD2 FFAR2 CSTF2 SIRPB1 KLHL5 SH2B3 TSLP HSBP1L1 PSEN1 SERPINB1 SNX7 DUSP6 LGALS8 IPMK ENPP5 GMFB RPE HNRNPLL CYP51A1 PDXDC1 ZBTB47 LYPLA1 DPY19L1 GNPTAB PLEKHB1 RFESD MSR1 FUT4 ITGA4 SH3BGRL ATP6AP2 AGPAT5 SLC43A3 HCK SELENOT CEBPA BNIP2 KMT5A RFX5 BCAS1 ADGRG6 THEMIS2 FDFT1 DAPK2 ITGB1 SMOX PDE12 RAB11FIP5 ABHD6 SLC37A2 CERT1 MX1 CANX GRK3 SLC35E3 CLEC4A PDE4A BMP6 GOLIM4 PPBP FRMD4B UGGT1 RGS20 ANKRD50 RHOB GTF2H1 PAPSS2 MOXD1 TRPC3 RAB1A SEC14L5 OGFRL1 HMMR PANK3 LONP2 TMEM144 FUCA2 MAP3K8 ATP6V1C1 TRIM7 PCGF5 MAN1A1 LDHA MRAS TAL1 MFAP1 MPP7 TAF9B SQLE CTNNA1 TGM2 TBK1 GP6 YWHAQ FAM91A1 PARP12 FCHO2 DUSP1 NSDHL PF4 DAPP1 LACC1 ARHGEF10L NCBP1 TMCC2 PIR DUSP11 PSMD11 XPO1 PGM2 SDC4 PRKCI IL18R1 ATP10D FEZ2 CPXM2 PLEKHO2 CASP8 EGLN1 SLC36A4 EMP1 ITGA2 NDFIP2 RNASEL VPS35 VPS4B CD302 CREBL2 FXYD4 CASP1 KRAS F2RL2 RP2 CD59 INPP5F SELP NCF2 PTPRJ ANGPT1 EBI3 CD300A GREB1 UBXN8 GAS7 GDA PLEKHB2 EFHD2 GALM USP4 SOWAHD XDH ITGAM GP5 VTCN1 LIPA STARD8 CXCL5 GNGT2 N4BP2L1 ZUP1 BRCC3 SLC13A4 ENPP4 SCD CREG1 FAM151B PNPT1 SPPL2A DENND5A SLC16A6 DYNLT1 CD200R1L FGD4 RBM11 IRAK3 MRPS31 ICA1 GLA TNFSF10 KLHL3 HMGCS1 RNF168 DCPH1 BLTP3B LYL1 ABCC9 PDGFRA ASCL4 EFR3A DSTN CASP4 GMPR MXI1 PTGFRN GNA11 TIGIT DOC2A CYRIA API5 SGPP1 GCC2 SERPINE1 GPR137B MS4A7 PLAU AOAH MFAP3 TSPAN7 CCDC88A PAK1 TUFT1 CLEC6A SLC35F6 CAMKK2 SCP2 TSLIG1 AGFG1 ZNF366 ILDR1 CD1E ZNF697 TDG VPS36 SRD5A3 NSMAF DHRS7 MEMO1 LY6G6F TLR6 ASB2 TNFRSF8 ATP23 CCL19 EFNB1 MOSPD2 TENT4B GP9 CPSF2 NCOA4 HGF LYZ
Column: pone.0239938.s003.xlsx-Upreg_Sev10-genes
Caption: in both moderately- and severely-affected cattle when compared to uninfected cattle (Fig 5A and **S3 File**)  (XLSX)  Click here for additional data file

Genes (494): STIP1 PLXDC2 EDEM2 NCK2 CACNA1B FAM50A NKG7 UBE2L6 PLOD3 ALPK2 PGRMC1 RIPK3 FAM20C MPP2 TRANK1 DAG1 KREMEN2 GOLGA7B GOT1 OGFR OST4 IFT25 NOTCH3 CTSA PIP4K2A SIPA1L2 ELOA GRN EHD3 TPI1 FZD1 LLGL1 RAB37 PCDH15 OTUB2 CD9 HSPD1 MUC19 ADAR MED28 LPAR1 FRMD4A ENOPH1 TCIRG1 NOL3 FCER1G NFIC PSMA6 GPER1 GPATCH3 RBPMS2 IFI27 SAC3D1 ABHD3 SEC24C RNF114 COX7A1 CTIF ATRN SOS1 H2BC21 AK1 EXOC6B PRNP NPTX1 CEP83 SH3PXD2A ABCA6 ZBED1 MED22 ARL16 IFT57 GLIS3 ATOX1 PMM2 LRRC28 RGS10 ACADVL IFI6 DESI1 SLC22A23 YDJC DYNLL1 CYB561 TNFRSF25 WNK2 ELOC COL26A1 NR1D1 TUSC1 TEP1 CARS1 DLGAP4 IER3 SQSTM1 ZBTB7B ACSS2 IL21R ZNF862 HORMAD1 GSS SLCO5A1 RBM38 DNAJC21 P4HA1 PELI2 TCN2 PRPSAP1 MITD1 SURF4 USP31 RSL1D1 MIPOL1 GPR158 ERICH6B NMUR2 PPFIA1 RAB20 CYCS NHSL1 DCSTAMP PIBF1 S100A11 COX5A TNF PSMB9 SIPA1L1 SLC68A1 GPX4 KAT2A SLC6A2 KCNJ14 LPIN2 CAPN15 CLASP1 OSCAR PDE5A STAT3 RNASE10 LAMA5 GNA12 GARIN1A BTBD19 HSPA1A ZNF710 MAD2L2 FADS3 VCL BLCAP RNASE4 IL4R UBA7 PLCB3 SLC40A1 DOCK9 SLC26A6 PRCC IRF7 B3GALNT2 COQ5 IRF3 RNF115 GORASP2 VDAC3 GALK2 HIBADH FAM3B LRCH1 TTLL5 ZYX NLK ABTB2 SMTN PDK4 AP2M1 ZNF771 MAPK14 UQCR10 CDH13 FCSK ATP5MF CD68 NSRP1 SOCS6 ZEB2 STARD5 GLG1 PPP5C TXN GAB1 ESRRA MICU3 DPF3 PDZD11 SLC16A11 DOCK1 RBM25 SURF6 DNAJA1 TFPI IKBKB PTGIR DLC1 ADA HYPK GDAP2 EPN3 SRPK3 SERTAD3 POLR1D PSME1 PPT2 TMEM135 SMIM10L1 UST LPAR5 PSMB10 HSF4 FKBP4 SLC25A27 COPS2 SLC35E4 NRN1 MGAT1 DEGS1 NLRC5 WSB2 UBE2F DCBLD1 HPCAL1 ITGA2B CBR3 STRIP2 NKAIN3 OPHN1 COX7B GADD45B ADARB1 MIS12 TFPT CLTB NCSTN PRKCB ATP5IF1 AFF1 SREBF1 NRG1 ZFYVE21 CYC1 LHPP DAZAP2 SERPINI1 STOML1 EXOC3L2 AARS1 CFAP126 LIN52 GCHFR DYSF ATP6V1E1 ZNHIT6 MAP7D1 CDKN2AIP ZNF618 ZDHHC5 GOLPH3 MARVELD1 RNPEP ECM1 BSN CERS6 ADAMTS17 CMTM4 TPM2 SPARC IL1RAPL2 DUSP15 RHBDF1 CPT1A DPM2 AAMP NPEPPS FTL CAB39 TREML2 SLC39A1 ZBTB7A IL3RA MDH2 NUP210L TJP2 ELMO2 PTPRN2 PHF2 CLEC10A ABCF3 PNPLA6 SMIM3 ARSA EPN1 RENBP COMT TOMM40L TPCN1 HSDL2 TMEM184B TNR PIEZO1 GHSR HCCS DCXR PRODH PSMF1 TTF1 UBE2O SEMA4F RABGAP1L IFFO1 MOV10 LARGE1 DNAJA3 CLUH TCN1 MTSS1 CYSTM1 RAP1B SCFD2 ABHD5 PTK2B CUX1 ATP5MC3 IRF2BPL PLEKHA5 FARSA GPR146 SLC5A6 TOMM40 TLNRD1 DEPTOR NPHP3 CNKSR3 GGT5 PRICKLE3 SERF2 SLC25A17 CXCR6 SYNGR2 IL17RA MAP2K3 ZCCHC2 ADCY6 CUL4A POLR1G RCC2 P3H3 LNX2 MGST3 IMPDH1 DUSP10 PCDH9 CCSER1 SNX9 GLRX5 HTR7 TEX2 RYBP TESK2 CRYM HYOU1 HSPE1 ATP6V0E1 LMBRD1 SEC11A FTH1 HMBS TRIM8 YPEL5 ELK3 ANGPTL4 MRPL34 DNAJC1 POR GPAT4 CD226 AP3D1 UBAC1 ATP6V1H TNIP3 SLFN14 SNTA1 GKAP1 PTPRB TAPBPL MAP4K5 LPAR2 MTFP1 PHETA1 KEAP1 DRG1 HSPB1 MFSD2B GATM FCGR1A STAT5A SBF2 KCTD19 FERMT3 TRAF7 EPB41L4B MAFG RAB32 SPNS1 COX6A1 RRBP1 ZMIZ2 SCYL1 ZNF706 KSR1 SEPHS2 GDPD1 CHM MRPL33 KYAT3 MMD RAB27B GRINA PCCA LPCAT3 FDPS ANKRD9 FOXJ2 UQCC1 PHKA1 ATP5MC1 DPAGT1 SNX24 SUMF1 DGKH MMACHC PSMB2 CUEDC1 ZBTB12 CRYL1 CSTB PARL RNF10 MNAT1 PHOSPHO1 LCN2 DIPK1A ANXA2 APRT MRPL44 ARL6IP5 ARHGEF12 ATG12 PISD EEF1E1 PHACTR4 HAX1 LGALS1 DDX27 RAB3IP GNAS SDHA ASCL2 CAVIN3 MPC2 SEMA4D GLRX ERLIN2 ACTB REXO2 JMJD6 DNER GSTM3 XAF1 CLCN7 OAF ABI3 PNPO WFDC3 SLC66A1 DPYD COX7B2 TMEM161B PCBD1 DPP3 TRADD MAG TM2D2 CD274 NEDD4L ATG7
Column: pone.0239938.s003.xlsx-Upreg_Sev4-genes
Caption: in both moderately- and severely-affected cattle when compared to uninfected cattle (Fig 5A and **S3 File**)  (XLSX)  Click here for additional data file

Genes (8): HSPB6 RBM44 REEP1 HBA1 BPI HBB SCN2A ARG1
Column: pone.0239938.s003.xlsx-Upreg_Mod4-genes
Caption: in both moderately- and severely-affected cattle when compared to uninfected cattle (Fig 5A and **S3 File**)  (XLSX)  Click here for additional data file

Genes (653): TMEM50B ACE MERTK NACC2 CIAO2A CPED1 ERO1A FLOT2 LYSMD1 PARP14 ZBP1 PPP1R9A MSRB3 RAP1GAP ADPGK DYRK3 GATA6 KYNU TRIM58 CCR2 MSMO1 GZMK IVD PEPD MYOF CKB AGMAT PAQR8 LPIN3 SYNPO2 OAS2 CADPS2 IDO1 C1QB UBE2V2 BIN1 RIGI PILRA KIF1B APOBEC3A RASSF4 MME L3MBTL3 FLACC1 PDLIM1 TXNL4B RGS18 TLR8 HIP1 NFE2L2 MOCOS SLC16A1 ATP6V1B2 ISG15 RILPL2 PARP10 LY86 MAFF DAAM1 NDUFB1 CORO1B HHLA2 FBXO7 FER ACVRL1 CNDP2 MGST1 SGMS1 DRAM1 EGLN3 CARD10 IL20RA MID2 SLC6A4 C1QC DOCK7 NAIP C2 OCIAD2 ROR2 HS6ST1 CD300LB ENO3 APLP2 JAM2 ATP1B3 TIGAR H1-3 CXCL16 ACER3 TBC1D12 CLEC2B CDH10 ATF3 CLIC2 NECTIN2 PRKCD POU6F1 SLC35G1 DERA MTURN COX7C CALCOCO2 SLC11A1 SLC2A6 SCAMP1 RELT LAMTOR3 SNX15 UBE2A BMP2K NUB1 CHST7 F13A1 GUCY1A1 STXBP6 CMBL CHCHD10 NFIX LRRK1 STK3 CALU ARHGAP5 TBC1D8 RBPMS GNA15 CDH20 PLPBP CYBB MEIS1 MPV17L SH3GLB1 RAB27A PDE3A TRIM14 IRAK2 SEC23A VASH1 MAFB VWF TRAFD1 GJB2 HPRT1 KTN1 TMCO4 LDLR ALAS1 TLR4 SLC15A3 CD300LF P2RY6 PARP9 ARHGAP32 GLRX2 SELENOP AK2 CCR5 RBCK1 SORBS3 MYLK CCDC86 TPM1 SHISA5 FZD2 NFKBIE SIGLEC1 AXL GPR31 LGMN PGAM1 S100A1 AQP9 GNG11 RIPK2 SP6 IFI44L METRNL PSME2 KLRG2 LTC4S HACD2 LYSMD2 CASP3 DHRS4 PROKR1 CFAP69 PARVB NRP1 CRLF2 CSF1R MVP TSPAN33 IFIT5 KIAA0930 BCL2L15 SDHAF2 EIF2AK2 TCF7L2 XK CFB PLEKHA4 SLC25A19 BAZ1A PPARGC1B SMS TMEM51 PDXK RMDN3 ASPH LGALS3BP MITF DUSP5 CD74 GBA1 AASS ABCA3 FAM111B GNB4 NMT1 TPD52 CPOX SYNJ2BP GOLM1 FOXS1 TBC1D8B IL7 ERAP2 IER5L TENT5A TIPE3 SRGAP2 PKM CTBP2 MX2 DLAT FHL1 PLXND1 HIGD1A TMEM230 PARP3 TRIM38 TMEM220 GBP4 SUSD1 NR1H3 LTBR PLOD1 ACKR2 COLGALT1 CDADC1 MTHFD2 ANXA3 NOD1 ATP1A1 PGK1 CALHM6 AKAP1 RABL3 PREB IFI44 HK3 STEAP3 C1S URI1 GPHN PBX4 CLIC5 CRYBG3 RAMP3 CROT ACP2 NOD2 EPB41L2 CD180 C3AR1 GK5 PKLR EPHX2 ADM PSAP ANKRD22 NPHP1 ANKRD33 ACSL6 SNX10 JAKMIP3 WARS1 SLCO2B1 LAMP1 SCIN NLRC4 INSIG1 STXBP1 RIPK1 CCRL2 PRCP GCLM FXYD3 DOK2 CTSS STX11 CD47 CCDC187 SH2D1B IQSEC2 TMCO1 ABO PALM2AKAP2 CLU ZNF672 FCGR3A CNTLN FKBP15 SQOR RELB CD40 ALDH1A1 DISC1 CALD1 P2RX1 CDYL2 NPC2 ENDOD1 NUPR1 GPBAR1 ALDH4A1 NAMPT MFSD1 CTSH BTG3 CISD2 MBOAT1 FADS1 CASP7 ICAM1 UGCG C1QA TSPAN32 IRF8 PLCD3 ECE1 MAPK6 GSR SLAMF8 CTSB RHCG MAPK12 CMTR2 AHCY SPTLC1 ID1 EMILIN2 PSMA2 SCO1 KIF1C STOM ARHGAP21 NUGGC BFSP2 FUNDC1 EARS2 GPR141 DNASE1L1 CMAS TOM1L1 IFI35 DRC10 ITGB3 ACO2 ARHGAP28 GRIN3A ACER2 SLC16A5 SHTN1 NDUFA5 WDSUB1 OPTN PAM UPB1 PRDX3 ZFYVE9 FAM20A RIDA MAPK11 RAB18 RSU1 NIBAN3 LRRC25 SLC46A2 WWC2 STX18 ADAP1 FZD4 ADCY9 UQCRB SLC44A1 ARHGAP17 RNF19B PPA1 ETHE1 TRIM25 GLB1L PDE8A CXCL10 ESYT3 BPNT1 IGSF8 QRSL1 CDC42BPB MPEG1 CDC42EP4 CFP KDM1B GBP2 DENND2A NLRP1 ADAP2 TRIM65 TNS3 IL10 TXNDC16 ATP11A IKBIP LMNA MTM1 ETF1 YARS1 PTPRR PLIN2 B3GNT6 YWHAG GRAMD1C TPM4 RIPOR3 ADCY3 OAT SMIM15 MAPKAPK3 PYGL IFIH1 LAP3 IDH1 MCFD2 ENO1 PIK3CB LETM1 GZMA TMEM150B SDHD ABHD1 RORC BAG3 SPRED1 PTDSS1 PPM1E TICAM2 SLC22A4 MMP14 SCIMP LMNB1 HK2 CMKLR1 CD72 ATP8B4 CCL8 ATAD1 IFI16 TNFRSF1B RAD23B LIMS1 P2RY1 F11R TBC1D9 RNF14 CTTNBP2NL CYFIP1 VDAC1 MINDY3 IRF5 SLC12A7 H2BC5 ZCCHC14 SLC31A1 RHOBTB1 ARRDC4 SPTSSA TNFAIP3 HSPH1 EHD4 MR1 HEXIM2 CRAT CSF1 BCL2L1 CHP1 IL10RA SDC3 MT2A ACSL5 FES SPTLC2 TXNDC17 TRIM47 PWWP2B SRXN1 ST6GALNAC6 TREM1 IDH3A ZDHHC14 TUBB1 TTYH3 CTSZ PNP WIPF3 RAB13 PLAGL2 PECAM1 ITPRIPL1 SERP1 EMC3 DOCK4 CDK19 SLC15A1 TIMP2 ADAMTS2 RAB7B CELF5 RASSF6 AIF1 PTPRO LGALSL EVI5 TMEM106A CERS2 GNS DDX19B PDIA3 PALM3 CTNND1 TFEC ACSL4 MT1E CTSC HRH1 BCL2A1 ASAH1 GBP5 DMBT1 TRIM21 C1R NR4A1 ASGR2 MYO9A NRP2 TMBIM1 HSD3B7 IL27 ADAM17 HES4 HSD17B12 SELENON DRAM2 IRAG1 TALDO1 CD14 SCN9A PCYT1A SKAP2 ATP13A3 SRL PGAM5 EPSTI1 OLR1 STAT1 AKR7A2 H1-2 SOCS1 CD83 GJA10 VCPIP1 MOB1B COL5A3 LGALS9 ATF6 ATP5F1C CD86 ME2 MPP1 LDLRAD3 ZDHHC2 DDX1 GNAQ CISH ZDHHC13 PYCARD TM6SF2 SCPEP1 TLR2 CCR3 AMD1 TPP1 TAP2 MT-ND6 NAGK SLC8B1 RSAD2 PLAC8 LAMP2 SPART XRN2 ATP7A PDIA5 BAK1 NDUFAB1 KIF5C ABAT PTGS2 BATF2 MAP3K20 NMI NFE2L3 ATP6V1A TMTC4 CLIP1 JUN TAP1 HMOX1 SPHK1 CMPK2 CIITA MICU1 ITSN1 RRAS NFKB2 LACTB M6PR BLOC1S5 STX2 CLEC1B SPSB2 QKI IRF1 ADRB3 MAPRE2 AKAP7 TNFSF13B LAMTOR2 ATG3 STXBP3 DSE RTP4 REEP2 RTCB
Column: pone.0239938.s003.xlsx-Upreg_Sev4_Sev10-genes
Caption: in both moderately- and severely-affected cattle when compared to uninfected cattle (Fig 5A and **S3 File**)  (XLSX)  Click here for additional data file

Genes (22): NME8 SCARF1 ZC3H12C TLR5 SYT4 CLIC4 TNFSF9 MAP2 CDHR5 SASH1 GAS2L1 FAR2 CFI CDKN1A SAMD4A IL17RC TMC1 RIMBP3B ARPIN MMP19 CA2 ALDOC
Column: pone.0239938.s003.xlsx-Upreg_Sev4_Sev10_Mod4-genes
Caption: in both moderately- and severely-affected cattle when compared to uninfected cattle (Fig 5A and **S3 File**)  (XLSX)  Click here for additional data file

Genes (442): MFSD6L TRIM28 FBF1 GPR173 ZNF32 RRP1 SPATS2 FCHO1 KBTBD11 EHMT2 TLE2 KLK1 KCND1 ZNF184 SNAI3 KCNQ4 PHGDH CCDC191 DEF6 LRRN2 SCG5 EML3 GSTT1 PVRIG AIMP2 YBX3 PDZRN3 SHF JAZF1 BSPRY DLEC1 TTC28 ZBTB20 CDK14 EXOSC2 DENND2B SBF1 DPEP3 GAL3ST3 ZKSCAN5 LGALS4 ACAP1 FAM193B CARMIL2 TGFB3 TCEA2 TSKU AGAP3 CLCF1 ANO2 CLASRP ZAP70 B3GNT7 ZNF76 CD163L1 CDAN1 ZNF414 ACTN1 INPP5K SLIT1 NKD2 ACY1 PJA1 MINK1 KCNQ5 PCID2 ZMYM3 TLE5 RBMS2 EVA1B RFX1 CSPG4 CIZ1 TAMM41 C7 DMWD ATXN7L2 FOXO1 CENPV MEGF8 NXN ADAMTS10 INSRR IRAK1BP1 CCNB1IP1 ZPBP FOLR2 SLC34A3 AMT RFNG HECTD2 CDIP1 NCAPH2 PABPN1 TNRC6C AGO1 FBLIM1 CARD11 PPP4R1 MTG1 SLC27A2 PATZ1 ASXL1 ACP5 NAV2 NCALD TMEM9 RAPH1 ATG9A PAQR6 SUFU BACH2 CREB3L1 CST7 DIRAS3 DTX3 NUDT17 CXCL12 ACD GALNTL6 PCED1A MAP4K2 SEMA3G AP1G2 SCML4 ZNF219 FOXP1 FSTL1 GMPPA POMT1 MMEL1 RPS6KA6 APOM KCNK5 RANGAP1 MBD5 MAP3K12 XPC ELMO1 AGAP2 STAG3 SH3GLB2 GSDMB FNDC4 SPATA13 ARHGEF1 FAM171B IFT122 AP4M1 C1QTNF6 NQO2 GAS2 LARP6 CPZ HMG20B CAPN1 GLCCI1 LTBP1 IMP4 ZNF428 NPR2 NFRKB CCNI FOXP3 TMEM163 LY6G5B FBXO2 PHYKPL DAAM2 ZNF438 OLFM4 ANKRD23 DNM1 CYB5R3 MAML3 HCST CPSF1 RCSD1 ANKRD63 ACAP3 WDR54 ARHGAP45 PLEKHG2 PSD FBXO21 PIK3CD TRERF1 SEMA4C PLCB4 TMC8 PPOX IFT22 PTPN7 CACNA1H KANTR LRRC1 CCDC183 RASGRP2 RFXANK SPECC1L PLA2G6 FBXO44 SIGIRR RNF208 STIM1 TEX22 ESPNL KLF8 MUC15 SUGCT ZNF575 LPCAT4 NPRL2 EVL WDR59 JAG2 HS6ST3 CD79A SLIT3 ZHX3 TRABD PNPLA7 PSD3 ANO9 PRSS33 MROH1 CDC34 PDE7B PLCL1 HSD11B1L IGFN1 ACTR1B RAB4A GABBR1 CRIP2 CFAP74 KCNMB4 MAST1 RPH3AL ASPRV1 TPK1 SLC22A17 NEURL4 HDAC7 ACAD8 F2 CD3E CD200 CHD3 FBXO31 ZEB1 PRKCZ GGT7 MAPK8IP1 COX6B2 IMPDH2 ST8SIA1 SSBP4 GPD1 SH3RF3 SAP25 NSMF KRABD2 MLLT3 PER2 PTOV1 BAIAP3 RTKN RFX4 PBX1 IRF2BP1 MAPT ARHGAP4 AKAP8L LAT RGL2 DCAF15 MUS81 R3HCC1 KCNK13 LTBP3 PLPPR1 TBC1D10C TERT DYRK1B TEKT2 BCAR1 GPC1 TONSL PRR7 PCBP4 GMEB2 AKR1B1 GALNT7 PRPF40B MEN1 CORO6 CD320 PER3 PLSCR3 FNBP1L SPG7 KIFC2 BCL11B ZC3H7B MPPE1 CD247 GLB1L3 NAALADL1 RRP1B HSPB8 TDRD6 CATSPERD GRB7 PCBP3 FXYD5 ANAPC2 UCKL1 RFX3 USP20 BRSK2 ID3 SLC16A10 ZFAND2B GSTM1 PTPRH SCRN2 INSL3 OSBPL7 PTK2 FST COL11A2 LRWD1 ITGA3 SMARCA1 WDR13 ACYP2 PCIF1 ABCB6 ATP8B2 EFNA1 SLC22A13 LCLAT1 ODAD1 ZNF853 APC2 ARHGAP39 TUBB3 SPMAP2 JAK3 CABIN1 SPEG AEBP1 MATK TLE4 ATG9B MEGF6 SNRNP70 FBXL14 TIE1 SCMH1 PRAM1 SGCA NEXMIF PITPNC1 CNNM2 CHN2 NKAPL ACTR3B CD37 TUBGCP6 ARMCX6 PIK3R3 BCL7B ING4 TOLLIP IL27RA DENND1C PAGR1 MIER2 GUK1 CEP131 SLC38A5 AFF3 PEX6 ANKRD55 PODNL1 ZNF827 CCDC17 GLT1D1 TCF4 ECHDC3 IL20RB LRIG1 TOMM34 UXT ZNRF1 FAM219A MIB2 AMN TMC6 SH2D2A MNS1 DENND6B RCOR2 NBEA SIDT1 NAT14 PRXL2B ZNF37A CRYBG2 TEPSIN KCTD1 DLG4 NCAM2 CLSTN1 MAN1C1 MGAT4B HDAC10 SPPL3 PHKG1 KLHDC3 TOX ARMCX4 TGM3 SDSL TRMT44 BRF1 EPHB6 CACNA1S DLG3 RSAD1 SHANK2 RASEF SMARCD3 CDK5RAP2 PLXNA3 FMNL3 LMF1 ENAH ZCCHC3 SNAPC4
Column: pone.0239938.s004.xlsx-Downreg_Sev10-genes
Caption: and S3 File and common decreased gene expression of 408 genes (Fig 5B and **S4 File**)  (XLSX)  Click here for additional data file

Genes (513): KCTD15 NAPSA ZNF469 ZNF397 APBB3 BTBD8 DPP8 KBTBD2 A2M TXK TARDBP RRM2B DAGLA RALGPS2 FBP1 CCNG2 MS4A14 IL10RB DHX34 FXYD6 IQGAP2 EMB PDE7A CPNE5 RNF44 AKTIP RAD9B CTDSPL2 AOX1 PIP5K1C SLC36A1 GPAA1 NMRK1 ITGAD ZSWIM5 CALCRL NXPE3 TRAPPC6B RMDN1 HERPUD2 SP100 NFYA S100PBP CAPN3 ELAC1 HIC1 TNS1 SCN2B LIX1L PTGDR MICAL1 CD80 MSRB2 MSH2 ABCD3 FLYWCH1 NRAP ADCYAP1R1 INTS7 LYPD8 ERMAP MAGEE2 FGL2 ZNF395 CCDC28A SPATA24 ZBTB1 RBM3 NR3C1 KLRC2 CAMK2G CLEC4E PRLR ZNF572 ADORA2B APH1B TSPYL4 MCM8 FILIP1L ADAM11 MCOLN2 CEBPE STAMBPL1 MAP9 GPCPD1 TPST2 SLC22A15 RCCD1 MIMS2 JAML DDR2 SLAMF6 DIRAS2 HNRNPDL GLE1 GFPT2 HHEX CRACDL ZNF154 ATG14 IP6K2 BRD8 KCNN4 GPR34 ZNF683 ZNF419 GGACT ANKRA2 SPRY2 IL5RA TEF FBXO36 HERC3 PROCA1 RASD2 INO80C EFHB JMJD1C TARBP1 INTS13 ADD3 G2E3 ZNF512 RNFT1 MACROH2A1 SDR42E1 CDS2 ZBED5 SVIP ZNF135 ZNF287 LRRC57 ZNF527 PPP2R2C FAM25A TRIM23 P2RY10 MSL3 C1D CHPF2 TRAPPC6A IL12B DENND10 RASGRP4 RAB44 SGCB ABCG1 PRKCG UBE2D4 RP9 VCAN STX3 PBXIP1 CENATAC INPP1 CHIC1 MYADM RSPH1 PDCL ZFP36L2 DDX6 EPM2AIP1 DDB2 ZNF354C FBXW12 UCP2 WSCD1 TMEM107 ZNF300 SEPSECS SPIN4 EXD1 TMEM134 CFAP45 ZSCAN31 ZNF345 ABCB1 SLC35A5 TMEM14A ANKRD34A ARPC5L TMEM106B ARRDC5 ZFP62 MAPK13 PPME1 CCDC62 CDC7 KDM4B IGFBP4 TH CTPS2 SLC2A1 DGKE SLC7A6 CRTAC1 L3HYPDH LEPROTL1 FBXO25 ENHO GNE SRGAP3 AVIL XPO6 NUDT12 CNR2 PLP2 FBXW8 XRRA1 STK17B IL22RA2 HARS2 MS4A2 PRIM1 CSTF3 ICAM3 CDR2 ZCWPW1 TRAF3IP3 TRABD2B DUSP2 LTB4R RRAGB PARP2 CR2 BBIP1 NONO FANCM LIF CLEC5A METTL17 ALOX15 TRIM3 PADI3 NFATC3 ANKRD2 SSH2 MBP TP53INP1 MMGT1 GNAI1 ERO1B CREBZF POLG2 AGBL3 CUBN ZAN ANAPC4 TP53I11 IL17RE RBL1 B3GALT4 ZNF10 RARA ASH2L C2CD5 MPO NLGN3 RAD51AP1 PPP1R16A FCRLA MXD4 PRPF39 SMPD3 RIPOR2 MAP4K3 ENKUR PM20D2 GLIPR1 ADAT2 CBX1 USP32 HPCAL4 SF3B1 DAB2IP ZNF177 ATG2A SFXN3 LURAP1 ZNF713 MB21D2 FBXL4 CYP20A1 GLMN TRAF5 IVNS1ABP CDH1 ZBTB14 OTUD7B OTULINL SRSF5 IFNLR1 AK9 CIBAR1 CLEC7A IPO5 COMMD10 DOCK5 ECM2 ZBTB24 ADHFE1 EFR3B KLRD1 CYSLTR2 WDR41 FHL3 F12 TM6SF1 GJC2 SEMA7A RMND5B PRR5L HYAL3 SH3BGRL2 ARL5C LRATD1 OMG XG GTPBP8 PMF1 AGL CLIP4 DACH1 NIPAL4 RFC5 NCKAP1 PMS2 SMAD2 CYP2J2 HPGD RHOH FAM216A KLHDC2 ST3GAL5 MSH6 KCTD18 GATA2 IMPACT ZNF548 SRSF12 TMTC3 PFKFB2 GPR174 IMMP1L KCNK10 ZNF711 ETAA1 CYP2U1 CD248 FAIM SSPN ACSF3 TRIP4 RBM4B SAG BRAF CD209 TMIGD3 MON2 ERP27 IRF4 ACTA2 RPL22L1 PKNOX1 CLDND1 CRYBB1 ZBTB5 ANAPC5 RIBC1 TMEM71 ZBTB32 PPP1CC ZNF227 IFT80 SPDEF PROK2 DLL1 ZNF585A TGFBR3 KATNAL1 IL1B LRRC32 SNX18 PLXNA2 ITGB5 KCNA3 WEE2 SWT1 MTFMT FRZB CCDC15 TMEM198 PI16 SERPINB2 GPR55 FAM76B MXD1 SLC16A12 PODXL2 WDR35 TSTD3P TUBD1 SV2B RNF149 P2RY12 WDR45B PAFAH1B3 CASS4 ISM2 FCER1A SLC18A2 POLM ARSK DUSP19 ANKRD26 FBXL3 ZC3H6 SLC6A20 DIXDC1 NUDT3 VAMP1 ZSCAN30 TGFA BLM SESN3 FKBP9 CACNA2D1 PADI4 HRH4 CDA DMTF1 PRXL2A CLEC1A ARSG DEDD2 ZGRF1 DHX57 TST GAS1 TTC13 EDNRB DTD1 PLB1 GIN1 GAPT HS3ST6 EXD3 RTL6 MBIP CPA3 SAMSN1 TTI1 ALOX5 ZBTB25 TNFSF14 CBX7 PIGR PAQR7 SFT2D2 SLAIN1 KCTD12 CPT1C MDH1B CAPRIN2 TLR7 SUV39H1 CC2D2B RCBTB2 PXN MLH1 SULF2 PPIL4 MGME1 ZNF496 PPP2R5A RBL2 C5AR2 ANKRD66 AK3 FHL2 HAUS4 GPR183 NAE1 POC5 GPR4 ARGLU1 MAB21L3 DYRK2 MGAM CEP76 CTNNA3 TCP11L2 CHI3L2 BHLHE41 DNAH7 MRPS15 NUDT4 CDCA7L NRIP3 ALAS2 IL9R ZNF283 CAPG SMC5 VSTM1 GEN1 H1-0 VAT1L CHST15 SPATA7 ATP9A PRKD3 NIPAL1
Column: pone.0239938.s004.xlsx-Downreg_Sev4-genes
Caption: and S3 File and common decreased gene expression of 408 genes (Fig 5B and **S4 File**)  (XLSX)  Click here for additional data file

Genes (303): MROH5 MLLT6 MYCN PXDN GNG2 NOXA1 ZNF286A ADAMDEC1 ELAPOR2 SGCE PLEKHF2 CYTH3 CIRBP BMF NDST3 KREMEN1 CHPF ZBTB4 C5AR1 PRDM16 MTMR12 ABCA2 SULT2B1 DBN1 ARMC12 LDLRAD4 KLRB1 IRS2 CPNE9 RNF144A BDH2 RNASEH2A RHBDD2 SCN4B HDHD3 SCN1B KLRC1 BTG1 SYNGR1 ZNF311 SEMA3B ZBTB46 RRAGD RCOR3 RUBCNL EMID1 ARHGEF9 VSTM2L WNT5A PEG10 KIT ZNF398 DGKG PTPRF HSPA12B DCHS1 PIK3IP1 KCNIP3 CD276 CD44 KCNJ2 PEX10 ABCG2 FANCE CDC42EP3 CD1B ZSCAN2 RGS17 TCF7 RUNDC3B KLC4 ABCC3 TOB1 ZNF140 PHC1 ADCY4 GATA3 PRKRA FAM131B KCNH8 ADM2 SOX4 FCER2 IPO11 SUN2 CALHM2 SBK1 CCDC181 CCR6 ADGRG5 ANXA6 TBC1D16 ZNF462 XYLT1 NECAB2 TNFRSF11A TIAM1 ZRANB1 SYTL3 PLEKHA1 ITGAE CITED2 HR SMPD1 UAP1L1 NYNRIN HRH2 ADGRA1 ABHD16B STRBP FAM117A FRMD6 SLC25A33 LGR6 ZP3 MLLT11 TCAF1 ABHD14B RBM23 SERPINE2 GGT1 SOX13 ATP12A EPS8 PIP4K2C SCN2A LMBR1L CRTAM SV2A SMAD9 OBSL1 BEGAIN ZNF362 STMN1 GCSAM CCDC157 FGD1 MAGED1 RETREG3 P4HTM BIVM PLVAP ALAD ZNF865 ELANE TLL2 JAM3 RGS3 DNASE1 CDC25B IL16 CRLS1 MS4A8 TRAF3IP2 S1PR1 MVB12B PDE9A TET1 UBE2E3 GAREM1 PLEKHH1 CCND3 GIMAP2 IL1R2 CCDC106 LGALS12 TCAIM SALL2 DTX1 DBP KLF17 SPOCK2 AMN1 AGFG2 PDE2A NT5C3B PDLIM7 APPL2 NIBAN2 SVIL TMEM204 EPHX1 PLAUR EPB41L1 MEX3B ST3GAL3 SYCP1 MYLIP FGF11 BAIAP2 UNC5A NPHP4 SLC30A4 CD7 CD27 SPATA6L DHRS9 NCKAP5L CHST1 CCNJL PHETA2 TRIB3 DRC4 TCTN1 RGS14 ANKRD31 CPNE7 COL18A1 UBASH3B SSBP3 OSBPL6 ZSCAN26 RPS6KA2 MAGED4B NUDT10 CSGALNACT1 DBNDD1 CDC42BPG CD8B PROM1 TLE1 MAPK8IP3 STAB1 NUDT11 WHRN EXOSC10 TTLL3 INPP5E PFN2 KLHL22 RNF207 SLC45A3 MRC2 ATP1B1 NCMAP MAF DUSP22 TPPP HBA1 TSPAN18 CXCR4 ZFP1 ADGRL1 GRAMD1A TARS3 ITGA5 LAMA4 AIFM3 CASTOR2 UBE2G1 DMD PTPRS HIP1R NFYC TSPYL2 PLXNB1 PYGM PRMT2 RAB38 GPSM1 ABI2 AMPD3 FOXO4 PLD3 TULP2 CDH24 MACO1 GPR15 RGN TSPAN15 MAP2K6 TRIB2 ZFP37 STAC2 FXYD7 GFRA4 ZFYVE28 CA5B LUC7L PSRC1 BLK ZPBP2 DGKZ IL1R1 CDCA7 EPC1 DGKD CYGB TRPC1 HAVCR2 CXXC5 ZNHIT3 ARL10 OCLN SESN1 ZNF84 GET1 BCOR NHLH2 SRPK2 BAZ2B DAB2 SPINT2
Column: pone.0239938.s004.xlsx-Downreg_Sev4_Sev10-genes
Caption: and S3 File and common decreased gene expression of 408 genes (Fig 5B and **S4 File**)  (XLSX)  Click here for additional data file

Genes (34): SNX33 CLIC4 SCN2A MAP2 RBM44 TMC1 TLR5 TNFSF9 FAR2 RIMBP3B NME8 BPI MMP19 SAMD4A IL17RC ALDOC CFI CDKN1A HBB SCARF1 REEP1 GAS2L1 CD300LG ZC3H12C HBA1 AP1M2 SH3BP4 HSPB6 ARG1 SASH1 CDHR5 SYT4 CA2 ARPIN
Column: pone.0239938.s002.xlsx-ModVsCont_wk4DE-genes
Caption: to uninfected cohorts to assess differential gene expression from a total of 14,525 genes (**S2 File**)  (XLSX)  Click here for additional data file

Genes (6): COX7C SVIL CPT1A CACNA1B ANKRD31 DHRS4
Column: pone.0239938.s002.xlsx-SevVsCont_wk0DE-genes
Caption: to uninfected cohorts to assess differential gene expression from a total of 14,525 genes (**S2 File**)  (XLSX)  Click here for additional data file

Paper: PMC7652326 (part 1 of 3)
